Paper: PMC8611017
Source: Rummagene, which extracts columns of genes from supplementary tables. Genes are given as human symbols even where the study used another organism, and not in the table's order.

Column: 41467_2021_26870_MOESM8_ESM.xlsx-Sheet1-RPS4Y1
Caption: spatially and temporally distinct neuroblastoma samples, high-coverage paired-end messenger RNA sequencing was performed on **4**  Supplementary Dataset 4
Genes (80): ACHE ADCYAP1 ARFGEF3 ARHGAP36 BMP7 CALB2 CALCA CCL19 CCL21 CD5L CHIT1 CRABP1 CRH CSAG1 CYP11B1 CYP17A1 DDX3Y DLK1 EIF1AY EPHA8 EPHB2 EVX2 FEV FOSB GAD1 GSTM1 HMGCLL1 HOXD13 HSD3B2 HSPA6 IGF2BP1 IL6 INSRR ISLR2 KDM5D KRT19 MAGEA12 MAGEA3 MAGEA4 MAGEA6 MMP9 MYBL2 NCAN NPY NTRK1 P2RX3 PAGE2 PAGE5 PHF24 PIRT PLA2G2D PLA2G5 PLPPR3 PNMA3 PRAME PRLHR RELN RET RSPO4 RTL1 SEMA3E SH3GL3 SLC30A3 SLC30A8 SLC45A1 SLC4A10 SST SV2C SYT2 TCEAL6 TMEM132C TMEM255A TP73 TUBB4A UBXN10 USP9Y UTY VGF VIP VSNL1

Column: 41467_2021_26870_MOESM5_ESM.xlsx-Table_CompiledCancerGenes_wo_ti-Symbol
Caption: Consistent with previous reports3,4,2**1**  Supplementary Dataset 1
Genes (793): AADACL4 ABI1 ABL1 ABL2 ABRAXAS1 ACKR3 ACP3 ACSL3 ACVR1 ACVR2A ACVRL1 AFDN AFF1 AFF3 AFF4 AKR1B1 AKT1 AKT2 AKT3 ALK ALOX12B AMER1 APC APOBEC3B AR ARAF ARHGAP26 ARHGEF12 ARID1A ARID1B ARID2 ARID5B ARNT ASPSCR1 ASXL1 ATF1 ATIC ATM ATP1A1 ATP2B3 ATR ATRX AURKA AURKB AURKC AXIN1 AXIN2 AXL B2M BARD1 BAX BBC3 BCL10 BCL11A BCL11B BCL2 BCL2L1 BCL2L11 BCL3 BCL6 BCL7A BCL9 BCL9L BCOR BCORL1 BCR BIRC3 BLK BLM BMPR1A BORCS8-MEF2B BPIFB1 BRAF BRCA1 BRCA2 BRD2 BRD3 BRD4 BTG1 BTK BUB1B CACNA1D CALR CAMTA1 CANT1 CARD11 CARS1 CASP8 CBFA2T3 CBFB CBL CBLB CBLC CCDC6 CCNB1IP1 CCND1 CCND2 CCND3 CCNE1 CD19 CD22 CD274 CD276 CD33 CD38 CD52 CD74 CD79A CD79B CDC73 CDH1 CDH11 CDK12 CDK2 CDK4 CDK6 CDK7 CDK8 CDK9 CDKN1A CDKN1B CDKN2A CDKN2B CDKN2C CDX2 CEBPA CEP43 CHCHD7 CHD4 CHEK1 CHEK2 CIC CIITA CLIP1 CLTC CLTCL1 CNBP CNOT3 CNTRL COL1A1 COL2A1 COP1 CREB1 CREB3L1 CREB3L2 CREBBP CRKL CRLF2 CRTC1 CRTC3 CSF1R CSF3R CTCF CTLA4 CTNNB1 CUX1 CXCR4 CYLD DAXX DCTN1 DCUN1D1 DDB1 DDB2 DDIT3 DDR1 DDR2 DDX10 DDX3X DDX5 DDX6 DEK DICER1 DIS3 DKK1 DLL1 DLL3 DLL4 DNAJB1 DNM2 DNMT1 DNMT3A DNMT3B DOT1L DROSHA E2F3 EBF1 EGFL7 EGFR EIF3E EIF4A2 ELF4 ELK4 ELL EML4 ENG EP300 EPAS1 EPCAM EPHA2 EPHA3 EPHA5 EPHB1 EPS15 ERBB2 ERBB3 ERBB4 ERC1 ERCC2 ERCC3 ERCC4 ERCC5 ERG ERRFI1 ESR1 ETNK1 ETV1 ETV4 ETV5 ETV6 EWSR1 EXT1 EXT2 EZH2 EZR FANCA FANCC FANCD2 FANCE FANCF FANCG FAS FASLG FAT1 FAT2 FAT4 FBN2 FBXO11 FBXW7 FCGR2B FCRL4 FES FEV FGF1 FGF19 FGF2 FGF3 FGF4 FGFR1 FGFR2 FGFR3 FGFR4 FGR FH FHIT FIP1L1 FLCN FLI1 FLT1 FLT3 FLT4 FMR1 FOXA1 FOXL2 FOXO1 FOXO3 FOXO4 FOXP1 FSTL3 FUBP1 FUS FYN GAK GAS7 GATA1 GATA2 GATA3 GLI2 GLI3 GNA11 GNAQ GNAS GOLGA5 GOPC GPC3 GPHN GRB2 GREM1 GRIN2A GSK3B H1-2 H2BC5 H3-3A H3-3B H3-5 H3C2 H4C9 HCK HDAC1 HDAC10 HDAC11 HDAC2 HDAC3 HDAC4 HDAC5 HDAC6 HDAC7 HDAC8 HDAC9 HERPUD1 HEXIM1 HEY1 HGF HIF1A HIP1 HLA-A HMGA1 HMGA2 HNF1A HNRNPA2B1 HOOK3 HOXA11 HOXA13 HOXA9 HOXC11 HOXC13 HOXD11 HOXD13 HRAS HSP90AA1 HSP90AB1 HSP90B1 ICOSLG IDH1 IDH2 IFNGR1 IGF1 IGF1R IGF2 IGH IGK IGL IKBKB IKBKE IKZF1 IL10 IL1B IL2 IL21R IL6 IL6R IL6ST IL7R INPP4A INPP4B INSR IRF4 IRS1 IRS2 IRS4 ITK JAK1 JAK2 JAK3 JUN KAT6A KAT6B KBTBD4 KCNJ5 KDM1A KDM5A KDM5C KDM6A KDR KDSR KEAP1 KIF1B KIF5B KIT KLF4 KLF6 KLK2 KMT2A KMT2C KMT2D KNL1 KRAS KTN1 LAPTM4B LASP1 LATS1 LATS2 LCK LEF1 LIFR LIN28B LMNA LMO1 LMO2 LPP LRIG1 LRIG3 LRP1B LYL1 LYN LZTR1 MAF MAFB MALRD1 MALT1 MAML2 MAP2K1 MAP2K2 MAP2K4 MAP3K1 MAP3K13 MAPK1 MAPK11 MAPK14 MAPK3 MAX MBD1 MCL1 MDC1 MDM2 MDM4 MECOM MED12 MEN1 MERTK MET MITF MLF1 MLH1 MLLT1 MLLT10 MLLT11 MLLT3 MLLT6 MN1 MPL MRE11 MRPL36 MRTFA MS4A1 MSH2 MSH6 MSI2 MSN MST1R MTOR MUC1 MUTYH MYB MYC MYCL MYCN MYD88 MYH11 MYH9 MYO5A MYOD1 NAB2 NBN NCOA1 NCOA2 NCOA4 NCOR1 NCOR2 NDRG1 NF1 NF2 NFATC2 NFE2L2 NFIB NFKB2 NFKBIE NIN NKX2-1 NKX3-1 NOD2 NONO NOTCH1 NOTCH2 NOTCH3 NOTCH4 NPM1 NR4A3 NRAS NRG1 NRG2 NRG3 NRG4 NSD1 NSD2 NSD3 NT5C2 NTRK1 NTRK2 NTRK3 NUMA1 NUP214 NUP98 NUTM1 NUTM2A NUTM2B OLIG2 OR5T1 OSM OSMR P2RY8 PAFAH1B2 PAK1 PAK5 PALB2 PARP1 PARP2 PATZ1 PAX3 PAX5 PAX7 PAX8 PBRM1 PBX1 PDCD1 PDCD1LG2 PDE4DIP PDE6G PDGFA PDGFB PDGFRA PDGFRB PDPK1 PER1 PHF6 PHLPP1 PHLPP2 PHOX2B PICALM PIK3C2G PIK3C3 PIK3CA PIK3CB PIK3CD PIK3CG PIK3R1 PIK3R2 PIK3R3 PIM1 PINK1 PLAG1 PLCG1 PLK1 PLK2 PMAIP1 PML PMS2 PNRC1 POLD1 POLE POLQ POT1 POU2AF1 POU5F1 PPARG PPFIBP1 PPM1D PPP2R1A PPP6C PRCC PRDM1 PRDM16 PREX2 PRF1 PRKACA PRKAR1A PRKCA PRKCB PRKCD PRKCE PRKCH PRKCQ PRKN PRRX1 PSIP1 PSMD2 PTCH1 PTCH2 PTCHD4 PTEN PTK2 PTK6 PTPN11 PTPN13 PTPRB PTPRC PTPRK PTPRS PTPRT QKI RABEP1 RAC1 RAD21 RAD50 RAD51 RAD51B RAD51C RAD51D RAD52 RAF1 RANBP2 RAP1GDS1 RARA RASA1 RB1 RBM10 RBM15 RECQL4 REL RET RHEB RHOA RHOH RICTOR RIT1 RMI2 RNF2 RNF213 RNF43 ROS1 RPL10 RPL22 RPL5 RPS6KA4 RPS6KB1 RPS6KB2 RPTOR RSPO2 RSPO3 RUNX1 RUNX1T1 RYBP SALL4 SBDS SDC4 SDHA SDHAF2 SDHB SDHC SDHD SELP SET SETBP1 SETD2 SF3B1 SFPQ SFRP4 SH2B3 SH2D1A SH3GL1 SHH SHQ1 SI SIX1 SLAMF7 SLC34A2 SLC45A3 SMAD2 SMAD3 SMAD4 SMARCA4 SMARCB1 SMARCD1 SMARCE1 SMG8 SMO SND1 SOCS1 SOS1 SOX17 SOX2 SOX9 SPEN SPOP SRC SRSF2 SRSF3 SS18 SS18L1 SSX1 SSX2 SSX4 STAG2 STAT3 STAT5B STAT6 STIL STK11 STK40 STRN SUFU SUZ12 SYK TAF15 TAL1 TAL2 TBL1XR1 TBR1 TBX3 TCEA1 TCF12 TCF3 TCF7L2 TCL1A TEK TENT5C TERT TET1 TET2 TFAP4 TFE3 TFEB TFG TGFB1 TGFB2 TGFB3 TGFBR1 TGFBR2 TIAM1 TLX1 TLX3 TMEM127 TMPRSS2 TNFAIP3 TNFRSF10A TNFRSF10B TNFRSF14 TNFRSF17 TNFRSF8 TNFRSF9 TNFSF10 TNFSF11 TNFSF13B TOP1 TP53 TP63 TPM3 TPM4 TPR TRA TRAF7 TRAP1 TRB TRD TRIM24 TRIM27 TRIM33 TRIP11 TRRAP TSC1 TSC2 TSHR TYRO3 U2AF1 UBR5 USP6 USP8 VEGFA VEGFB VHL VTCN1 WAS WDCP WDR64 WEE1 WIF1 WRN WT1 WWTR1 XIAP XPA XPC XPO1 YAP1 YES1 YWHAE ZBTB16 ZFHX3 ZIC1 ZMYM2 ZNF331 ZNF384 ZNF521 ZRSR2

Column: 41467_2021_26870_MOESM7_ESM.xlsx-Blatt_1_-_Peifer_DEgenes_HighRi-Peifer_DEgenes_HighRisk
Caption: which led to an increase of expression of the IL6 gene located on chr. 7p15.**3**  Supplementary Dataset 3
Genes (72): ABR ACP6 ACTN2 ADCY1 ADGRB3 ADGRV1 AGRN ALDH3A2 AXIN2 C2CD2L CADM1 CAPN5 CEP112 CNR1 CPNE8 DGKB DIXDC1 DUSP16 DYRK3 EPB41L3 EPN2 EXOC4 EYA4 FAM81A FER1L5 FOXO3 GAB2 GLTPD2 HES7 HOXC9 ICAM5 IGFBP6 IGSF9B KCNIP3 KIF26A KLF15 LRRC9 MAGEA10 MAGEA9B MATN4 MGAT5 NCAM1 NECTIN1 NT5M OR2C1 PCDHA1 PCDHGA4 PFKL PGM2L1 PHACTR1 PIK3R1 PIRT PLXNA4 POLR2A PRR29 PTPN5 QPRT RADX RBMS3 SCN3B SCN9A SLC47A2 SLITRK1 SRGAP1 ST8SIA2 STEAP2 STK33 TCEAL6 TCEAL9 TCF15 TMEFF2 USP44

Column: 41467_2021_26870_MOESM6_ESM.xlsx-Tabelle1-Gene
Caption: and Supplementary Fig. 6. Genes known to be specifically expressed in neuroblastoma, such as HAND**2**  Supplementary Dataset 2
Genes (124): ABCC4 ADA ADK AEN AHCY BYSL CCT4 CDCA4 CDK4 CEBPA CIAO1 CYCS DDX21 DKC1 DPH2 DPH5 DRG1 ECSIT EEF1E1 EIF2B5 EIF4A1 ENO1 ENTR1 EXOSC2 EXOSC7 FABP5 FADS1 FARSB FASN FBL FJX1 FUS GCSH GOT2 GPATCH4 GRPEL1 HDGF HDHD5 HILPDA HK2 HSP90AB1 HSPD1 HSPE1 IFRD2 KARS1 KATNB1 LAS1L LDHB LY6E LYAR MDM2 METTL1 MRPL3 MRPS17 MRPS27 MRPS30 MRTO4 MTHFD2 MYBBP1A NAA10 NDUFAF2 NIFK NIP7 NIPSNAP1 NME2 NPM1 NSDHL NT5DC2 NUCLEOLIN NUDC PA2G4 PCOLCE2 PEMT PFAS PFDN6 PHB1 PNPT1 POLD2 POLR3D PPAN PPIF PPM1G PPRC1 PRELID1 PRKDC PRMT5 PTMA PUS1 RABEPK RAN RFT1 RPUSD4 RRP1 RRP9 RRS1 RSL1D1 RUVBL1 RUVBL2 SAMM50 SCLY SFXN2 SHMT2 SLC16A1 SLC7A5 SMARCC1 SNRPA SNRPB SNRPD1 SNRPE SNRPF SNX5 SRM SSBP1 SUV39H2 TIMM10 TIMM44 TMEM97 TOMM40 TP53 TRAP1 TSEN2 TTLL12 UCK2 URB2
